Paper: PMC12510401
Source: Rummagene, which extracts columns of genes from supplementary tables. Genes are given as human symbols even where the study used another organism, and not in the table's order.

Column: skaf313.nxml-Table_4-Day_of_life; skaf313.nxml-Table_5-Day_of_life
Genes (31): CLDN1, CLDN4, FFAR1, FFAR2, FFAR3, FFAR4, GPX1, HCAR1, IL10, IL1B, IL6, MUC2, MUC4, NKAP, NOD1, NOD2, NR1H4, OCLN, SLC5A12, SLC5A8, SOD1, TGFB1, TLR1, TLR2, TLR4, TLR5, TLR6, TLR7, TLR8, TLR9, TNF

Column: skaf313_supplementary_data.docx-2-Genes1
Genes (36): ACTG1, B2M, CLDN1, CLDN4, FFAR1, FFAR2, FFAR3, FFAR4, GAPDH, GPX1, HCAR1, HPRT1, IL10, IL1B, IL6, MUC2, MUC4, NKAP, NOD1, NOD2, NR1H4, OAZ1, OCLN, SLC5A12, SLC5A8, SOD1, TGFB1, TLR1, TLR2, TLR4, TLR5, TLR6, TLR7, TLR8, TLR9, TNF
